Paper: PMC5295441
Gene lists read by software from the paper's tables and supplementary files (Rummagene). Names were converted to human gene symbols, whatever the organism studied; row order is not kept.

Column: oncotarget-07-58435.nxml--Mutation
Caption: significantly correlated with GI50 values (unadjusted p<0.05, Wilcoxon rank-sum test) for 8 out of **1**  Significant associations between mutated genes and drug responseFBXW11TP53TRRAPIGF2RMLL5TP53BP1RNF213SPEG-MTORPIKFYVETYRO3USP24EGFRLAMA4HDAC9TRPM6PIK3R1
Genes (17): RNF213, KMT2E, TP53, USP24, TYRO3, TRRAP, EGFR, HDAC9, MTOR, LAMA4, SPEG, FBXW11, PIKFYVE, IGF2R, TRPM6, PIK3R1, TP53BP1
